Gene lists read by software from the paper's tables and supplementary files (Rummagene). Names were converted to human gene symbols, whatever the organism studied; row order is not kept.

Genes (11): ABCC8, BLK, GCK, HNF1A, HNF1B, HNF4A, INS, INSR, KCNJ11, PIK3R1, ZFP57
Column: dgae779.nxml-Table_3-Gene

Paper: PMC12261088
